Source: Rummagene, which extracts columns of genes from supplementary tables. Genes are given as human symbols even where the study used another organism, and not in the table's order.

Genes (7): RPL37A CHRNA10 CHRFAM7A CHRNA9 CHRNA7 GAPDH PPIA
Column: fimmu-16-1661114.nxml-Table_1-Gene; DataSheet1.pdf-3-Gene

Genes (5): CHRNA9 CHRNA10 PPIA CHRNA7 CHRFAM7A
Column: DataSheet1.pdf-5-Gene

Paper: PMC12598990
